Paper: PMC8166206
Gene lists read by software from the paper's tables and supplementary files (Rummagene). Names were converted to human gene symbols, whatever the organism studied; row order is not kept.

Column: fnagi-13-658605.nxml--Gene_name
Caption: significantly altered between low vs. high CAA Alzheimer's disease cerebrovascular tissue is shown in **Table 5**  List of Top 25 proteins significantly regulated in the inferior frontal gyrus cerebrovasculature of low vs. high CAA [AD] casesLDHBPKM2CRYMVLC-ACDmOGDHLALDH5A1ZNF512MYO5AHEL-S-34ACTN2GAPDHESYT2LRRC47DECR1DPYSL2GTPBP4BM88AP2A2CSALDOAMLF2PROSCMYO1CCKMT1A/1BNDUFA9
Genes (23): ACTN2 ALDH5A1 ALDOA AP2A2 CEND1 CRYM CS DECR1 DPYSL2 ESYT2 GAPDH GTPBP4 LDHB LRRC47 MLF2 MYO1C MYO5A NDUFA9 OGDHL PEBP1 PKM PLPBP ZNF512
